Paper: PMC9315131
Source: Rummagene, which extracts columns of genes from supplementary tables. Genes are given as human symbols even where the study used another organism, and not in the table's order.

Column: HEP4-6-2105-s001.docx-1-Target_Gene
Caption: in 59 patients, and these were finally included in the longitudinal study cohort (Figure **S1**)  Supplementary Material  Click here for additional data file
Genes (10): AKT1, BTK, HIF1A, HMGB1, IL10, IL18, MTOR, PTEN, TREM1, TYROBP
